Paper: PMC10559657
Source: Rummagene, which extracts columns of genes from supplementary tables. Genes are given as human symbols even where the study used another organism, and not in the table's order.

Column: 13058_2023_Article_1714.nxml--Gene
Caption: Total RNA from fibroblasts was extracted using the RNeasyPlus Mini Kit (Qiagen; Valencia, CA). **1**  Primers and probes used in the studyCOL1A1FSP1FAPTBPIGF1RANKLAREG
Genes (6): AREG, COL1A1, FAP, IGF1, TBP, TNFSF11
